Paper: PMC7308526
Gene lists read by software from the paper's tables and supplementary files (Rummagene). Names were converted to human gene symbols, whatever the organism studied; row order is not kept.

Column: fendo-11-00368.nxml--Unnamed_1; fendo-11-00368.nxml--Gene_variant
Caption: patients and their detected variants, all used pathogenicity prediction algorithms consistently showed deleterious effect (**Table 2**)  Exome sequencing results of studied patients with CPHD including variant description, effect on protein, allele frequency, classification and pathogenicity predictionGeneIGSF10GLI2SEMA3AOTX2PCSK1CHD7WDR11FGF17FGF8
Genes (9): CHD7, FGF17, FGF8, GLI2, IGSF10, OTX2, PCSK1, SEMA3A, WDR11
